Source: Rummagene, which extracts columns of genes from supplementary tables. Genes are given as human symbols even where the study used another organism, and not in the table's order.

Genes (1514): SERPINA1 LOXL1 NAGK NCKAP1L CD101 COL22A1 NUB1 CD4 PMM1 ACAA2 FLOT1 DLC1 NLRC5 BCL9L UTP4 SYT1 SLC49A3 CD200 CCR8 CX3CR1 S100A4 SLAIN2 FCER1G CHRNA6 PSTPIP2 NELFB ADAMTS4 SPRR3 GJB4 DCAF15 WNT5B CLDN6 BTN3A1 IGF1R TNFAIP2 ZNF365 ITGB7 AHDC1 TFAP2C MELTF ERGIC1 CDK17 C6orf15 DST UBE2L6 CD53 PARP10 RAI14 CLDN10 TNFSF18 ETS1 SYNPO DOK2 SACK1H PABPC1L IQSEC3 PCGF3 ACTBL2 PLAC8 MGLL PLD4 ITPRIPL1 OAS1 UBE2E2 UCN2 AURKC ATG9B IFNGR2 CRTC1 RCN3 CBLN1 KRT13 SP110 MXRA8 NCAPH YWHAH TMEM40 ANKH LSM7 PHLDB2 ADRA2C HPCA CDK5R1 NEURL3 HAVCR2 SERINC5 GLIS2 RAP2B LGALS3 OPCML CARD9 FMNL1 IGFBP5 CHI3L2 PRR5 TGM5 ZMYND8 IFIT2 LTBP3 S100Z CBLN3 DNAJC5B SPRED3 RHBDF2 TEAD3 JAK3 TMC8 APOL2 CHTF18 NACAD GPD2 BTN3A2 ACSL5 SLC25A19 COL5A1 ALOX5 ARRB2 ZBTB7C CYP1B1 ESCO2 MBOAT2 SLC9B2 FGF9 OSGIN2 BDNF CATSPERG MDFIC ZSCAN2 FCGR2A GPNMB RAB11FIP1 SAMD11 WDR54 CD300LB CMTM8 DALRD3 CDC42EP5 EPHX3 CCDC61 CDH11 CDC16 CD82 NAALADL1 INHBB TMPO ATP10A CD300LF HOXA10 CD68 SEH1L FGFRL1 PCDHGC4 HOXD1 OLR1 ARHGAP17 SELL LYN FFAR1 EPPK1 C11orf24 C1QB PLCB2 SVIL EHBP1L1 FAM117B SPATS2L HEYL VPS41 KLF12 FOXL1 FHIP2A MAP3K5 DDX54 LYPD3 PTPRK CHGB CENPF SINHCAF PHF19 MUCL3 RASSF5 RNF183 PPP2R3A CHRDL2 RANBP1 CAPS GUCY1A1 PKP2 VAV1 PLPPR1 GPSM3 INTS4 SEMA4G MYL9 MC1R FABP3 FCER1A SPOCK2 ESR1 PLSCR3 ITGB8 TIPE2 SPN NPAS3 SYT5 SMG6 PATJ HS3ST1 SNX8 ASCL4 S100A2 PODNL1 CPNE9 PITPNM1 SLC27A6 HSPA6 ABHD11 STRADB CDC25B UBE2F RAP1GDS1 DEPP1 KRT18 NDOR1 ABL2 CARD6 C3AR1 KLHL5 MICB DIAPH1 ISLR2 RNF144A CAPRIN1 LACTB2 IVL NAP1L1 IL36R CAPG SMARCC1 RAD51B TNFSF9 S1PR1 GJB2 TIPARP LHX6 NFE2L3 OSCAR DGKA SREBF2 ARHGEF17 PTPRU RUNX2 SHF MAP7D1 BMAL1 PCDHGB4 POFUT4 CST5 KLK11 SCARA3 NEDD4L POLE3 NIPAL2 IKZF3 SNAP25 MAN2B1 CDCP1 ELF3 DBF4 TMCC3 SLC16A3 HLA-B CSF1 B4GALT5 KANK2 HSF2BP ARL11 TNFSF12-TNFSF13 CD37 MYD88 OSBP2 EMB ZCCHC14 NGFR HOXB5 CHRNA5 CHD1L ACTR3 INA PSORS1C1 MS4A2 TAP1 PPP1R9A RNF43 USP18 CEMIP PALM SAMD9 FARP1 IL4R C2 IL11 FGFBP1 EPS8L2 C1QTNF1 FOXK1 GNB1L CBX3 TCN1 RAN OLFML2A SKA3 CLDN11 PRAM1 BEAN1 RPL23A HGSNAT XRCC6 FRMD5 ERICH3 SLC34A2 RRP1 ABCA4 CCNA1 BACE2 CDC42EP1 RIPOR2 STYK1 KHNYN HLA-DQA2 LGALS9 VAMP4 BACH2 C1QL2 MUC4 NCSTN PDZRN4 ERMAP YPEL1 TFAP2E TBC1D9 TAPBP LRRC41 ANGPTL2 CALHM1 SYNJ2 TCF7 DEPDC1B C15orf62 HDC PADI2 SCRN1 GATA3 UBA2 CAST NRXN3 COMP CSF2RB STOM PAM HOXD3 LMO4 PPP1R18 AGAP3 DAG1 EXPH5 PLA2G2E CDK2 MMP7 KLK5 CLU NBAS PCDH1 OPN4 TMOD3 TUBA1C BMI1 PLS1 DSE DOHH APOL1 PCDHAC1 HLA-DOB JPH3 TNFRSF10A RNF125 MAPKAPK5 TUBB3 SLC7A4 MIDN TCHH MED15 AMY2A VTCN1 DOK7 KCNN4 IFIT5 IGSF9 TM4SF1 CD180 ARHGAP27 AKNA GFAP LCN6 PLEKHA6 ASB4 TRIM35 SDR16C5 FUT2 NLRP12 CSE1L AVPI1 RFC4 ARHGAP10 RSPO4 PLEKHG4 DNM3 RRM2 INHBA TNFRSF1B SETD7 HNRNPUL1 ANXA1 SEC16A RNH1 CDYL PRKRA ATXN7L3 SOWAHA BNC1 ELK3 RASGEF1C PANX2 DRD2 MACC1 WDFY4 TCF3 WNT7A CDC14A SRPK1 MYOF APOC4 TRIM29 ZNF100 PTPRG ATP8A2 LRFN4 CD9 KRT23 MYL11 NABP1 PIK3R5 GBGT1 VWA5A HJURP RASGEF1B ASPHD2 KLF5 CEACAM8 RSPH14 DRICH1 NBEAL2 BIRC5 IL12RB1 C2CD4B CRYGN CRLF1 RRAGC HFE RP1 TP63 SNAP29 ANPEP SYT12 KCNG1 S100A6 SBNO2 APOL6 SPATA12 PSMG3 SHROOM3 STK24 LGALS1 ELFN2 LIPA CYP51A1 PKM IL22RA2 CACNG4 NLRP3 RASGRF1 MAD1L1 ACVR2B GRID2IP SIGLEC12 GPR37 F11R ASIC2 PALM3 MMP12 HTRA4 TNFRSF25 GLS DPYD HMGA1 AREG AP3S1 YWHAZ PRICKLE1 NCOA7 YBX3 LYSMD4 ITIH2 YPEL2 SLC20A1 SLC1A5 CRMP1 PRODH IL23A CLDN3 WNT6 NDUFAF6 SEL1L3 CSGALNACT2 SF3A2 SUPT3H FNDC11 PROSER2 HLA-DPA1 TIMP2 KCNJ5 CAMSAP1 LGALS8 DDX60 SERPINB7 LIG1 CACUL1 PFKFB4 OAF CIZ1 DCK NIBAN1 GGH ALKAL2 ESYT1 EIF3H NET1 TEAD2 FERMT3 POSTN ADAM12 RPL3 NKD2 GAS2L1 SLC18A2 LAPTM5 MYO1D CAPN1 ANXA2 JAK1 CDC42BPA RHEB CCHCR1 DGKH AFDN SH3YL1 NIFK CARD11 CLCF1 PEAK1 ACTR3B EPHA4 MUC20 KRT17 CEACAM6 CPLX2 ANO8 SLC35D3 CYTH4 RBM17 ITGA11 AURKB SLC2A14 LOX ENTPD3 IGFL2 NRM CELSR2 SLAMF8 KLF16 NAPSA LGALS12 RAB11FIP4 ALCAM GPR68 KRT6A GDF1 C3 CALML3 CFB FUCA1 DSC3 SRGAP3 PDLIM1 ELL CXCL2 SUSD4 CD74 C1QA LY6G6C PACS2 ADCY3 STAT1 PCDHB2 SLPI SERPINB1 KRT16 P2RY2 BACH1 IFI16 FXYD3 CROCC ZBTB7A ARHGEF26 NR2F1 GSN LYPD5 RTL10 PRR19 CHKB GPR87 TMEM184B AHR ZFTA CSK NFKBIE SMIM24 DZIP1 NDFIP2 RAMP1 BTG3 COL1A1 ADGRE3 SLC35E4 OGFRL1 F7 BCR MUC1 TGIF1 RACGAP1 RAB3C SACK1A MRPS6 MYO1G CYSRT1 GRM2 LY6D TMEM131L INTS5 PKD2L1 PKIB PUS1 LDHA H2BC26 TNC SRM SFN HLA-DRA RAB32 SLC2A3 CST6 LAMB1 AMH LCP1 PACSIN3 C7orf57 TOX2 PTGS2 NOTUM GTPBP1 EREG BASP1 MRPS23 PPP1R26 THBS2 IGFBP4 FURIN CDSN TMEM176B WDFY1 CAMK1G GGA1 H4C9 SIGLEC15 HLA-E PNP SMC2 BORCS5 ETV6 FBXL19 RNF213 ANGPTL6 PPHLN1 PRSS21 KIF14 LIMA1 HBEGF STN1 SPATA46 MORF4L1 ABCA2 CD70 TCERG1L TMEM100 PCDHGC5 P2RY6 PLIN5 STAT4 CATSPER1 TJP2 SPTLC2 PRDX6 TRPM2 TRIM59 APOC1 PAPPA TPD52L2 FADS3 RPH3AL EBI3 TUBB CA3 LCP2 DCDC2 BCL3 AKT3 TTLL10 CRACR2A ZMYND15 MKX SLC17A9 PPAN ZMYND10 GAP43 RSPH9 DVL3 CDH22 ANKRD13B ADARB1 ZC3H12D SSC5D HIPK2 THBS1 CGN FBXO21 COL11A1 GUCD1 PHLDB3 NELL2 ITGAX NLRP10 OSBPL3 GRAMD2B ZSWIM4 CLEC5A WTIP PTK6 FHL3 PDIA2 KIFC1 SLC30A7 DVL2 LIMD2 C5AR1 GNA15 SLC11A1 NXN TBC1D10A ARL13B CHRNE HDGF SIGLEC14 RELB NTAN1 CRACD HOXD9 SLC18A3 RAB31 CASP7 RPS12 BAG3 STAC BATF3 CAPN2 MX2 WDR76 IFNGR1 SULT2B1 RAC1 SPRR2D GALNT3 NAV1 ASAP2 RABIF MAFF SYT11 EMP2 PLPP4 RPS9 TRIM17 STAT3 AKIRIN2 RPL34 CDC42BPB BTBD10 APOC2 PLEKHG6 CASP8 RNF39 CDKAL1 ETV7 SLC16A1 CSNK1A1 EHMT2 FMNL2 PGR TTC13 CSNK1E C4A ITGAM SLAMF9 RXFP4 USP4 CLIP2 DRAM1 NKX2-8 H2AC25 GRIA2 CCR10 MEDAG WDR81 SLCO4A1 MOCOS SPECC1 SELPLG PTAFR TRIM46 PTPRH LRRC61 FOXA3 ZYX CXCL5 FAM20A TM4SF4 DIAPH3 SORCS2 TH SLC25A37 EPRS1 S100A3 HK3 SFI1 TMCC1 B3GNT3 LDLR RSRP1 CCL13 KLHL38 SLC6A6 CLDN14 CSNK1G2 JPH1 PTPN6 STK35 NRP1 RUBCNL GLRX TNNI2 WARS1 HOXB6 MCUB TMSB10 C6orf62 RANGAP1 S100A9 CXCL14 EIF4E3 FCHSD1 FCHO1 GREB1 THOC6 C1orf116 BEND6 SNX27 NOD2 CCL17 STAC3 GPR161 SUFU CAMTA1 MACF1 ZDHHC2 COL7A1 MAT2B C1QC TAX1BP1 COL5A2 INPP5F MICAL1 KTI12 TMEM130 GNL1 CAVIN1 SCNN1A HYAL3 MSLN GRM5 HCK APEX1 THEMIS2 CHN1 ALOX5AP ADAR DUSP8 PARD3 PLAAT4 ALOX15B FBN2 UNC93B1 INSYN2A FBXO28 F2RL1 WRAP73 IKBIP CCN4 GNAO1 SYNGR3 POLD1 TM4SF19 RNF115 MAP3K3 MAP4 EFR3A CNN3 HMGN4 IL1R2 NUDCD3 PLXNA1 IRF9 TBX19 GPR153 NXF1 RRM1 COLGALT1 SMURF1 UBQLN4 MICU3 TRIM38 MEX3A ITGB1 WNT5A PELI1 RSPO1 CCDC85B CPSF1 N4BP2L1 EIF3B SEMA7A DDAH2 EPSTI1 ARPC1B PCDHA11 NIBAN2 DLX3 CTSC IRX2 WNT10A BRINP2 YARS2 FAP LRRN4 IGSF6 AFAP1 PDE1A SYT8 DGCR2 SH3BP1 DCLRE1B CCDC148 ARRB1 TNFRSF18 DNMT3A PSMB8 IGSF21 TNK2 CAMK2A CCDC88B CH25H PKP1 MICAL2 ITGB4 TNFSF11 MAG MARVELD1 DOK1 TRPV1 SDK1 KRT19 CD109 HOXB2 ARHGAP45 DBNL NIPA2 FAM20C TMEM61 P2RY13 MEIS3 WNT16 SP100 CCRL2 PRSS12 EHF IL27RA PRNP MCMBP ANXA4 TPM4 FBRSL1 HNRNPA1 MYO9B KCNK6 ASAP1 GNAI2 ECD IFIT3 PLXDC2 JAG1 PFKFB3 RAB3B BICD1 TRPV2 OAS2 OPN3 PSMB9 FGR SRGAP2 TFR2 LAT2 SNX9 POLR3C GLDN ZNF622 TAGLN3 CRYBB1 C5orf58 MARCO SOX4 AMPD2 CSAD PNPLA6 SIK1 PANK4 MLXIPL MAP3K1 TNIP1 ATF6B KLK7 PARP4 S100A10 CYP2S1 HLA-C TMEM92 RNF149 PSORS1C2 BCAS4 RASAL1 NCOR2 COL6A3 KIAA1217 TGM3 UBE2G1 KHDC4 AEBP1 FUOM HSH2D NCF4 ITPRIPL2 CGAS PILRA INAVA USP25 C1RL MS4A6A ZNF532 MAP2 ZFTRAF1 UBE2Z DOCK3 PEG10 CRLS1 TPM3 MOB3A ELOVL7 LMTK3 RNASE7 CCL18 ACIN1 HPSE NHSL3 ATP6V0A2 SFTPB ANO6 ALKAL1 SIX4 MKNK1 JAML ABI1 TIA1 ITPKC ITGB6 KLK8 PCDHGA11 OASL KRT80 SACK1G CMTM7 KCTD17 STAT5A USP6NL S100B RND3 DYNLL1 TPRG1 TRIM8 ZDHHC18 DAPP1 OR5A1 PIPOX OSBPL7 LRRC25 B4GALNT3 NAGA ADAMTS12 NRBP2 CD52 RPS18 XDH POLR1E PTPRO CD40 DYNC1H1 NPC1 FAM131A PI3 ACVR1C DSP MYH9 PIP4K2A PLAUR BMAL2 ANKLE2 CPNE4 MSR1 TRIP10 IRS2 BCAT1 NRIP1 RASSF7 ASCC1 NAV2 LILRB4 GNLY AJAP1 EXOC4 BATF LTB XRCC5 JUP SCD YPEL3 PRR5L CREB5 GRK6 ST6GALNAC5 DDX60L SGMS2 GNB4 CD274 ENTPD2 TBXAS1 ACAP3 SLC26A6 UAP1 PCDHB14 TMEM200A NXNL2 C1orf162 ANKRD22 KCTD5 PTPRE DCSTAMP ACP5 ZNRF3 HLA-DMA ARID3A PABPC4 HS3ST6 SNCG PSMB10 TAGLN2 INPP4A HLA-DQB2 TNFRSF8 CHI3L1 GNAZ RSL1D1 TRIB2 PPP3CA CD163 PPL RNASE3 FCN1 TMEM200C CFTR CBL PPM1G ADGRF4 SIGLEC9 UACA DPYSL4 EVA1A S100A8 SLC7A8 MISP SETD9 LILRA2 KCP PARVG DKKL1 C11orf68 CRTC2 CCNI2 MST1R HAPLN3 MGAT3 CASP1 KCNAB2 TREML2 UBE2C TMEM169 ARSJ ZFAT CLEC2B PCDHGB5 AJUBA LYPD1 CD86 HLA-DPB1 MNDA KCTD12 ZNF608 ATP2B4 VSTM1 HIF1A SEMA5A PLTP SPOCK3 SLC3A2 RAET1L EIF4G1 TMEM158 OSBPL5 SF3B3 MS4A4A SCN8A LMNA RPL39L STAC2 ADAMTS14 HOXC10 ADCY7 AKAP13 SEMA4B FUT6 HNRNPF DSC2 FCRLB EN1 MTHFD2 IFNAR2 C6orf132 NKX3-2 PNPLA2 CCDC88C DHRS9 TWF2 CCR1 SSH1 STK17B VCAN IGFLR1 NUMBL ZNF215 RFLNA ADAP1 ITGB2 MYO1B RBM38 PARVB OR13A1 RIN2 CLPX PNPLA3 HNF1B TAS1R3 RPLP1 KIAA1549L ADORA2B SULF2 C19orf33 DRAP1 SHFL CCDC62 G0S2 SLC6A12 KCNJ15 LENG9 COX6B2 CHRNA1 MAB21L4 ELF5 NT5E SPATA32 OSMR METAP2 BPIFB1 SLC7A5 ARID5B LY86 RASGEF1A SLC2A1 ELP2 ZNF469 CDC42EP3 IL15RA MMP14 LYNX1 BCL9 OSM PRRC2A NEURL1 ODC1 EMILIN1 CORO1A BPGM ACY3 CSF3R FZD6 SMARCB1 SLC25A24 CTHRC1 UNC13D EXTL1 DDO NIPAL4 C1QTNF6 GABRP TP53RK FBXL6 TNFSF4 SLC12A7 HLA-DOA ADAM8 ROR1 CIITA JPH4 MAD2L1 ERBB3 NTNG2 LIF OPTN ADAMTS17 FOXA1 TAP2 SHC4 REC8 FGF2 LLGL1 SLC2A6 CELSR3 RUSC1 MAML1 FUT7 PBK PCDHGB7 HGFAC SERPINB2 TP73 LY6E SUSD6 ANLN CD1E VASN MTHFD1 RAC2 GRB2 TANC1 NOXA1 LAMA1 PICALM LEF1 BBS9 DPYSL2 WT1 LAIR1 SGPL1 TINAGL1 CYP26A1 NPM3 NPM1 IL4I1 RGS4 CD1C IER3 PTPRF CNIH3 TUBB6 STK10 LTBP1 TLDC2 NR2C2AP PCDHA3 SCO2 TFAP4 MAP3K12 FEZ2 HLA-F ZNF217 MBD4 CYFIP1 RGS12 TGM1 IWS1 TGM2 EFHD1 PDE6A CCL22 ZNF598 INPP5D SLFN5 SYF2 SH3BP2 TACSTD2 RNF175 ANG SIAH2 PCDHGA10 GXYLT1 SPATC1L AXL CD33 PPDPF KLK6 IL1RN MYRF ESRP2 SLC46A2 KCNK7 MYO7B SLC15A3 PLEKHS1 FANCE MTA1 CD58 KRT79 RAB35 TMEM278 FSTL3 GALNT2 ASPM E2F8 CAD CTF1 ARHGEF12 CSF1R IL24 VOPP1 CCDC185 ZG16B EGFR RAP2A TBC1D23 PAPLN APOBR SGMS1 CTTNBP2NL AQP5 PHACTR3 SLC8B1 MAP4K1 TUBA1A TEAD1 GAL3ST4 ANGPTL4 HNRNPC RBPMS ARHGAP44 SYTL2 MYL12A HPS3 GPR55 SLC26A2 MPZL3 GNPNAT1
Column: pcbi.1005840.s015.xlsx-BRAF_up-Mean_of_the_median_expression_levels_for_NRAS-_and_HRAS-mutated_samples_shown_in_the_parenthesis_respectively_was_computed
Caption: the affected genes, sorted by median difference in expression between mutants and normal samples (**S6 Table**)  Sorted median expression levels of genes differentially expressed (relative to normal samples) in the two thyroid carcinoma molecular subtypes identified in Fig 4A: BRAF-mutated vs NRAS-/HRAS-mutated; each Excel tab separates genes by the direction of expression dysregulation (up or down) and the group of mutated samples showing the expression dysregulation (BRAF or HRAS/NRAS).(XLSX)  Click here for additional data file

Genes (980): PPP2R5A CLK3 PYROXD2 CANX TAFA3 PNMA8A PYGM RALGDS AKIRIN1 PSPH KCNQ1 GTF3C1 JAKMIP3 GPR61 GPX7 SLC41A1 BDH1 ZNF133 WWC2 MEGF8 CEACAM19 HLTF ATP6V1G2 RHOT1 TMEM14B SPESP1 ZNF226 TMCO4 CKMT1A TMEM88 HSD17B14 ST6GAL1 NDFIP1 KCNA2 PRXL2A TTC23 CIMAP1D FHAD1 CYP27A1 ARVCF DIS3L2 STMN3 KIF7 MAGEL2 MIA2 ABCA3 ST3GAL1 NCALD MRPS35 CALR TTPAL NBEA GABRB3 PRELID3B PAGR1 SYT3 TBC1D9B ARHGAP35 CLDND2 CTIF ARID1A PGS1 STK25 MSI1 ANAPC13 EBPL SLC41A3 ATP6V0E2 HIBCH SLC46A3 ACYP2 FAM76A VILL TM9SF1 TLE6 CYGB ENOSF1 C4orf33 MYO15A ANO10 TSFM MYOM2 MTA3 SMAD6 PIGY NFE2 AACS BCKDHA LARP1 TRIT1 C11orf52 PEBP4 ACAD8 KDM2B MAPRE3 FNDC5 ZBBX KCNK3 ALDH9A1 WFDC1 CACNB4 RFX2 HSF4 DNAJC5 TBXT SLC33A2 NPR1 PRH1 STK32C MT3 UBE2G2 DNAH11 ZBTB48 ERI2 ODAD3 CUX1 GNPAT IRX6 PPIL1 EME2 COG7 RNF40 REPIN1 POU4F3 SLC39A11 GP9 HACL2 PRDX1 TKFC CCDC17 TRAK1 MAP7 RRAGA CYB561 CYP27B1 GMPR2 CTNNA3 LMNTD1 MAPKAP1 RILP SRI AP3S2 GPR107 ELP6 TRPC6 SLC12A9 HSPA12B TECR ANKMY2 AFF1 PIGV RFLNB VEGFC DPEP3 ABCC8 ACADS EPS15L1 BCKDHB SPATA20 MYCT1 GPD1L TBC1D8 MRPS11 CLCNKA ACAD11 NECAB3 TXNRD2 SHANK1 PTGR3 PPP3CC GDPD3 GPLD1 PPFIA3 ACAD10 MT1X AK2 SLC16A11 CACHD1 DUSP28 IFT172 EBF2 RCBTB1 HIGD1A DCAF4 CMBL PHF11 SLC6A17 MMEL1 PDE4D PTH1R ADCYAP1R1 ARHGEF7 MRPL16 RBPMS2 MRI1 WDR20 IL11RA EXTL3 SMDT1 PPP2R5B EPHB6 TULP4 SOBP PRDX3 C3orf18 ANAPC15 ME1 ELMOD3 SIX5 HDDC3 TGFBR2 ATP5F1A CNDP2 SDCCAG8 WSB2 UNK SLC15A2 RFTN2 PLA2G6 ACVR1B NDUFB2 SLC2A4RG C10orf62 CLDN5 ATRN DNAAF3 FGF11 PROSER1 C2CD2 TCAIM PHLPP1 NIPA1 TTC7B LRRC43 SLC39A7 LRRC73 ARHGEF25 ZNF662 DDN LMO2 MYLK POPDC3 RBFA APIP CIMAP3 BAIAP2L1 USP40 CYP1A2 CDRT4 NFYC BCS1L ABHD6 EEPD1 CTAGE1 ADCY9 GCK ARPC5 HSD17B12 ABCB1 DMPK LNPK TRAPPC3L SNRK GNG4 ZSCAN32 FAM53B ZNF219 PGF SYNGAP1 KCTD15 ACVRL1 SYT15 SLC38A10 TNPO3 LRRC45 C10orf90 COX6A1 DRD1 STX12 NAXD ZNF512 WNT4 AMIGO3 ZNF521 BARX1 GPAM CNTN2 CD36 KNSTRN DDX19A DUSP22 MANF RABEP1 NDUFS2 LRRC71 RTN4RL1 NUDT13 ZSCAN30 FREM2 OPLAH GCLC SLC25A34 SNN LSMEM1 FMN1 VEGFA RIMS1 PRRT4 COQ4 SLC11A2 UNC5D NAA40 RANBP17 GPIHBP1 PARK7 APOA5 SLC25A29 FECH CKMT2 RCVRN ADSS1 C4orf50 SOX7 BOC SLC25A20 NRG3 BIK GPHA2 NUCB2 TAL1 TYSND1 RECQL5 FBF1 SMYD3 RPL26L1 IGDCC3 ENO2 NKPD1 SRSF11 VEZT MAGOHB MYCBPAP CAPZB NRL NOVA1 POMT2 PSMG4 MSANTD1 EIF2AK4 DNASE1L3 CAMP TOM1L2 TUBA4B CBFA2T3 SLC25A47 CETP RNF144B CYRIA JAZF1 USH2A SLC10A6 SUOX YAE1 RNF14 SIX2 ACTG2 ACRBP CD27 UBE2O DNAJB11 LRSAM1 USP2 GPR146 MEF2C CKB PPP1R3C SGIP1 OPA3 PRSS35 AQP4 ARID3B RNF13 TMEM242 DUOXA2 YBX2 DMTN SDCBP2 CROT EBF4 PRORP ACYP1 FGF12 ZNF491 TP53I11 ZNF561 HID1 MYLK2 UBE4A LRRC34 ESYT3 GOLPH3L CACNA2D2 SNPH NUDT12 SLC9A3 POLR3B PDE4B GPR158 SETD4 P2RY14 TMEM86A LPGAT1 MROH7 TSC2 GRAMD1B MAJIN MAPRE1 TRPC3 GCNT3 CAND2 SLC22A17 NDUFB3 CACNB2 TIRAP HSPB7 MACO1 TREH ZNF518B CLYBL PLPBP CACNA1I SPG7 MIB2 ECSCR CDNF EIF5 SGK1 ABCB8 PHF21B KCNK16 UPB1 TMUB2 DBT BCL2L15 KRT10 GLCCI1 ANO2 METTL25B NME4 CORO6 FBXO46 GATD3 OBSL1 ACSL3 XIRP1 AOC2 MRPL44 HOXB9 CISD3 CNRIP1 BTBD16 PAX2 ZFYVE28 HDLBP SERF2 AAAS PFKM TMEM38A EBF3 EPHA8 MMP15 ALYREF CLHC1 PLD1 TTC12 BRF1 TG POFUT2 MAP3K9 RGS20 DNAH10 SSU72 JMJD7-PLA2G4B NPPC OXNAD1 ONECUT2 GLB1L2 SPINK5 APOM GAL3ST2 METTL22 TAF6L HYAL1 CRPPA MYT1 AUH ZCCHC3 NAPB SLC5A4 PDE2A NLK TMEM175 DNAJA4 BFSP1 COL9A1 TSPAN14 DHRS7 FKBP11 DCUN1D2 ATG13 WDR7 XPA CEP85 GABRR2 TSPAN15 ATN1 STK40 RING1 BTNL9 EVPLL ANO3 SEC62 FKBP2 TTLL7 RASSF4 PNKD LDHD SYT13 EIF4H ELP3 ENPP3 NICN1 PER1 FGF17 KHDC1L CDIP1 LEAP2 TMA7 IL17D UGT1A6 ARIH2 TAFA4 GIMAP1 SMO SPOP MBLAC1 FAM167A DMRT3 GOSR1 COMTD1 PHF20L1 MYLK3 SNAPC5 SLC38A3 TLN2 MYL3 VSIG2 ST6GALNAC3 KIF5A LRTM2 H1-1 CPT1A RAB17 KRT71 RNF157 ACSL1 MCF2L SACK1F HLCS ABTB3 SRSF5 ASIC3 TNN FA2H PRPF40B MEPCE ATRIP NEB NDUFS4 PRDM6 ZC3H3 MPHOSPH6 PGLYRP2 KCNAB1 MCRIP2 MCCC1 SMAD7 MAP1LC3A UBE3D CNPPD1 NEK8 TNRC6A TM4SF18 INHBC NRXN2 C2orf76 IQGAP2 RGCC SRRM2 DLGAP1 DGKG NELL1 RAPSN PLEKHB1 GPER1 TM2D2 NR0B2 RORA OSBPL9 BCAN OS9 CYB561D1 PCBD2 RASGRP3 MAGI3 GABRG1 ELAPOR2 RAB19 OR2L13 C6orf136 SLC35G1 MLEC PRSS16 AANAT SKIDA1 POMGNT2 COLEC11 CSRP1 KPNA3 CUX2 C3orf62 KIF1A KLF15 P2RY1 ST3GAL2 COL11A2 JARID2 AKAP19 MAP2K6 MT1E SNAP91 STC1 MTARC1 FAM117A TET1 SELENOM CDCA7L C1orf53 ZDHHC7 COA1 HIBADH PDCD4 OSBPL2 XTBD1 NOSTRIN ECHDC2 PIP PPP2R2C DYM ARSG PARM1 STOML1 CRADD PDE8B USH1G TMEM245 TMED2 NEU4 BAMBI ZNF384 DISP2 MYL6 AP3M2 RBM20 MTX1 PTDSS2 APOA4 SCN4B D2HGDH CADPS2 EXOC6 NKIRAS2 CGNL1 ARHGAP22 CCDC8 LAMC3 PDE4A ZP1 CTNNA2 LMF1 POP5 TNS2 SLC12A4 P3H4 ZNF564 MSX2 FHOD3 PDE7B PAK1 AGPAT1 MAPK8 ZSCAN31 ZNF512B VIPR1 PNPLA7 TSPEAR USP30 CCDC178 NPY DNMT3B CNTFR PP2D1 TAS1R1 ARMC5 GABRA5 CISD1 MARVELD2 UBE2D4 ARMS2 HSP90B1 TARS2 CHCHD6 RRBP1 AQP7 KIF26A NFKBIB FOXO1 SPATA24 POPDC2 FAM162B PTER THRA ATP6V0D1 ABCA8 CCDC149 TADA2B CIB4 ALDH3A1 CDK5RAP3 GIMAP5 ORC4 ABO APC2 SLC45A4 TAMALIN SMIM20 LGALS4 PRKRIP1 ANKRD45 SMAD5 ARGLU1 DUSP26 TEX2 SLC43A1 GALNT17 IGDCC4 RP1L1 PDIA4 MPP2 TMTC2 AKAP1 MAPT PEX3 KLHL23 AMZ1 SMPD4 RPS6KA1 FILIP1 GATA2 ANGPT1 CTNNBIP1 NSUN7 TMED10 CDC25A SPIDR DUOX1 HHEX SLC47A2 RHCE TNNI3K BAD MTX3 NAT16 MATCAP1 ATP5F1C MAPDA PHF21A ENKUR DLL3 EFCC1 FZD4 DCLK2 CACNA2D3 TBC1D24 ADCY1 ECE2 TSNARE1 OAZ2 INPP5A CNNM1 NAA60 SORBS3 WDR5B LDB2 UBXN11 ATP6V1C2 COL14A1 EIF4G3 C16orf89 ANXA6 DTNB TOMM20L KMT5A GAL3ST3 GOLGB1 C9orf152 SOX30 SLC25A42 GPX3 ILDR2 ZNF511 PLA2G3 FLT4 ERG FAM181A CLIP1 GSTA4 RHOBTB1 DENND11 VPS52 GMPPB LYRM2 CNNM2 AGBL4 ATP6V1H IQSEC1 CUL3 INPPL1 ESAM ALKBH5 BLVRB MVD RGS7 MED29 RSPH6A UAP1L1 GNAS ETV2 RGS17 SYN3 FBXL17 AKAP8L OLFM2 MYO15B PODXL2 RPF1 FBXL22 CAPSL KCNE4 SLC5A6 C2CD4D GPT2 DOCK5 EPHX1 MTUS2 TMEM37 B3GNT9 CC2D2A B9D2 GATA5 ADGRD1 CAMK2G COPZ1 BEND5 CATSPERZ MTFR1L ABLIM2 FRMD4B SKA2 ADAMTS5 CRYZ SLCO2A1 ADCY5 SH2B1 C1orf210 SLC1A2 SDF2L1 SPTBN4 FAM216B LIN7B SLA SNRNP27 ZSCAN18 ALG9 MRPL57 CARTPT NCAN CEP20 FHL5 HOGA1 PDE10A ZNF76 GMEB2 KLHDC8B PDIA5 PHAF1 ANKRD24 TSNAX MGAT5B SH3BP5L NT5C2 COQ8A ZNF697 MOCS1 FAAH EGF EDN3 EVI5 DGAT2 ZFAND3 SPTBN5 SUSD5 SUMO3 DAAM2 ACBD5 CACTIN ALDH1L1 PCED1A EXOG CRAT CASP12 SPAG1 KLHDC3 COX19 SLC26A5 C19orf25 TMEM144 LRRC24 GDPD5 BRPF1 FOXP1 CYP46A1 FBXO16 FBXO10 ZBTB22 ZNF580 USP46 RBP7 STK36 SEC23B TCF21 SLC2A4 GCNT2 PDGFD GALNT10 PDE6B POLR3K UST KCNH2 ATRNL1 JAM3 QPRT NR2F2 MARK3 PHACTR2 KLLN APBA2 AP3D1 FGFR1 ATG10 AMER2 LIN54 ATP5PB GNA14 PPM1H HSD17B8 HADHA SETMAR MXI1 ISOC2
Column: pcbi.1005840.s015.xlsx-BRAF_dn-Mean_of_the_median_expression_levels_for_NRAS-_and_HRAS-mutated_samples_shown_in_the_parenthesis_respectively_was_computed

Genes (269): DUOXA2 TMCO4 SNAP47 NQO1 RHOBTB1 TMEM204 CRCP PLEKHB1 TPH1 WNT4 TMC3 ELOVL1 PLPP3 KCNK10 TUBG2 ACVRL1 ALDOA JAZF1 COASY CLMB DUOX2 FLT4 PDE7B DERL3 C10orf90 KIAA1191 TRAPPC9 COXFA4 LMTK1 NPNT POLR3K SMTN TMEM240 CACNB2 KCNK3 PHGDH ACSL3 TKFC HECW2 B3GNT9 CDH5 GASK1B CALM3 PNMA8B PRORP DNAI1 BDH1 LMF1 NOVA1 MMP15 GABRB3 NDUFC2 ATRAID FAAP20 ZNF219 SH3RF3 PDZD2 RAPGEF4 SLC15A2 TBX3 NECAB3 ERMP1 PROK1 LHPP NDFIP1 TMEM88 CCDC28B TBX2 ENPP3 DAND5 CABP1 CTIF ASRGL1 ESYT3 CARS1 FSCN2 PCDH7 PIGZ EDNRB NRSN2 ATAD3C ATG4D TMEM101 WNT3A PDIK1L CCDC149 RETREG1 CA14 COL11A2 DRC4 HIBCH CAMK2B GOLGA8B ARL16 NOTCH1 NAGS UCK1 MAPRE3 FN3K B4GALT7 FGD5 IPO13 APOLD1 KNSTRN SMTNL2 LRRN2 NIT1 TSPAN18 ST3GAL1 LYRM4 CNTN2 VPS26B NSD2 ACP1 JMJD7-PLA2G4B ABCF3 SCARB1 KLHL23 MIA2 JPH2 ABCA5 KCNAB1 ASPSCR1 ALG14 GSDMC KCNC1 KIAA0319L CCNO PRKRIP1 MACROD1 PODXL SLC9A2 MXD4 TBXT ZBTB48 PPP2R2C SLC25A10 TAS1R1 ARHGAP22 SHISA2 ROBO4 SCN4A STC2 ST3GAL3 CKMT2 ATP5MC2 PEBP4 DMKN PLCE1 WDR25 MSI1 H2BC12 NUP210L ACOX2 GAMT SYT3 ESAM CC2D2A CALHM4 PIP C16orf89 TMEM86A TBKBP1 STOML1 EID2B SCAMP5 BLMH IL17RC C11orf52 TMEM205 SIRT2 SDF4 LDLRAP1 TMEM37 RASL10B MRPS27 GPIHBP1 AARSD1 RUSF1 CHLSN STIM1 CUEDC2 EFCC1 DUOX1 AFAP1L1 PLPP1 ACSF3 LAMB2 ABCC12 TP53I11 ACSM6 ACE KCNJ16 INPP5A SCARF1 EXOC3L2 SLCO2A1 GPR160 VPS52 DCLK2 CAMKMT ZFYVE28 NRSN1 CIMAP3 LHFPL3 PDK4 CHRM3 MESP1 NOSTRIN PLCD4 FAM3D PKIG IGDCC3 MXRA7 VWF KRT78 PDE8B RPS6KA1 HES1 MON1A APBA2 FGF12 ST6GAL2 FZD4 PLVAP PPM1H MCF2L SLC16A6 DUOXA1 GARRE1 KCTD1 CISD3 GPR61 LDB2 ANO2 YBEY HADHA APOA4 SLC4A3 GNAS KCNC3 CRYL1 ABCC8 TMEM94 SHANK3 ADCY1 HDAC1 PIK3C2B NBEA E4F1 IGDCC4 TNPO2 NHERF2 C6orf136 ADCY9 FAM81A PRTFDC1 MGST2 KCNC4 DCBLD1 PTDSS1 CACNA2D2 UBAC2 LRTM2 LETM1 KCNK16 NAPA KIFC3 KRT222
Column: pcbi.1005840.s015.xlsx-NRAS_HRAS_up-Mean_of_the_median_expression_levels_for_NRAS-_and_HRAS-mutated_samples_shown_in_the_parenthesis_respectively_was_computed

Genes (438): PAPLN HAS2 TMEM273 PIK3CA SIAH2 PIK3R1 FRMD6 CTSE TMTC1 TREML2 IL2RB NDEL1 WDR75 TCF7 ROBO1 RHOH SLF1 ADAMTS2 DOCK2 LPIN2 SOD2 EIF3L FERMT3 AKR1B1 REPS1 GGT1 LAG3 STK17A RUNX3 CD5 CAV1 CCR6 SH2D2A NCAM2 PHF10 SF3A1 EHBP1 MORC2 PKP1 TTYH1 ESR1 JAK3 CALD1 MDFIC COL3A1 ABCA4 RARRES2 LAMA3 CD53 LOXL3 CHST15 EMP1 DCLRE1B CREB5 ARL4C DCLK1 SLAMF8 EMILIN1 NINJ2 RBP1 ADAMTSL1 METTL13 KIRREL1 APOBEC3A LFNG FAT3 DCP2 MPEG1 DLX3 SLIT2 CD84 NRXN3 IL23A FAM114A1 FYB1 LLGL1 MAP3K20 FEM1C FIGN LIMA1 FAM43B RASGEF1B ITGA4 SRGAP3 COL16A1 NIN TEAD1 PSTPIP1 CAVIN1 TNFSF8 CD52 FOXK1 SHISA9 MAP4K1 FGF18 LMCD1 GPR39 LTBP2 PARD3 NLRC5 WIPF1 STAT3 XKR4 SLAMF7 ADAM8 SORCS2 EVI2B CDK14 BATF APOL6 IL6R FAM20C TLR1 BIRC3 VCAN ADAM19 NPTX1 FLT3 PCDHGB1 HLA-DOA TAF4 MS4A1 AIM2 UGCG GATA6 MMP2 KIF21B S100A4 FOSL2 GATA3 TRIM69 CD48 TRAF5 PLEKHF1 DSC2 MBP CTDSPL LOXL1 PARVA COL11A1 PTPN22 SLC29A1 ESRP2 CD28 CD8B BMP4 NDE1 NEK6 CXCL2 THBS2 AMT FBLIM1 SPN RBPJ MYH9 IL1R2 EVI2A SP140L PTPN14 TAGLN2 CD82 SCNN1A STK24 TRMT44 STAT4 S100A10 INHBA NGFR MEOX1 GRAMD2B FBN2 YPEL5 SMAD3 MEGF6 F13A1 LDLR GPR171 ARHGAP44 VWA2 CD3D SYNGR3 GALNT1 CLDN10 LTA EFNA1 IFITM1 KANK2 SP140 PALLD SNX20 GPR68 FCMR AGO2 RAB31 BIN2 PIK3CG C1QL2 CD247 WDR1 SVIL CPAMD8 TMPRSS2 CSF1 NFKBIZ DENND1C GNA12 ZDHHC18 CD7 ARHGAP10 CCR5 CCDC80 GALNT6 STK35 LBP GRIN2A IL1R1 GZMA BIRC2 KLK5 NBEAL2 CFB PEG10 LRP1 SNX9 PTPRCAP TENT5A CCR7 CXCL10 AFF3 DAPP1 KIAA1217 KCNJ5 TTC7A PALD1 TNFRSF9 PODNL1 P2RX1 RAB35 MORF4L1 ROR1 DOK2 CD79A USP31 NMI NAT10 POU2F2 TGFB3 VSNL1 NUP133 FCER2 PCOLCE HLA-DPA1 RET SNX7 PTPRZ1 SEMA3C EEF1B2 CLU PTPN7 NEDD9 IL10RB SIPA1L1 ZYX DHCR24 ADCY7 RAB27B ZAP70 FASLG NET1 SREBF2 KRT13 HCST NEDD4L MAPKAPK5 LIF ANXA4 CADM1 RASGEF1A CARMIL2 MYO1G OSMR USP24 AXL PDCD1LG2 KRT8 AMPD1 PLEK SNCAIP IKZF1 JUP PIK3CD PTAFR PLPPR4 ANPEP PTPRF IL2RA WWC1 MAP3K5 LTB PTPRC CAV2 VPS13D SMURF1 ACAP1 CMTM7 CASP2 PLBD1 PITX2 COL12A1 FGFBP1 ASPN IGSF9 CYP11A1 ANXA2 SACK1A ZNRF3 ZNF267 PSTPIP2 JAML TLR9 RIPK4 SLC8A1 HMGXB4 PRUNE2 GNG12 NUMBL NXPE4 RAI14 SUGCT AHNAK SLAMF1 BCL9L ARHGAP9 ZC3H12A CASS4 LRIG3 IRS2 EDAR MX1 MAP3K14 MBNL1 STK38L INSRR PLEKHA6 PLCH2 CXCR5 FOXN3 RAB11FIP1 TSPAN32 CYTIP CARD11 STAT1 CNN3 CXCL3 NIBAN1 PPP1R9A PHLDB2 PLS1 G3BP1 PLAAT4 SH3BP2 TNFSF4 NTRK1 TMEM131L LAX1 S1PR4 LGALS2 DST HOXC4 PAG1 ASB2 TRPA1 MAML2 NKX3-2 CORIN TIGIT PRICKLE1 OVOL1 ARHGAP30 TNFRSF13B ATP2B4 CELSR2 FCHO1 EEIG2 MEDAG EGFR SERINC5 ADAMTSL3 RAD51B COL24A1 NACAD BCL2A1 TIMP2 MMP14 MARVELD1 CIITA DSP EVA1A IRF1 CD101 TMEM63A CAPN2 IL17RA CHST4 C11orf21 CDKAL1 ELAVL4 SCARA3 NKG7 TUBB IRF8 IFIT5 KRT7 S100B ST6GALNAC5 MFHAS1 RNF213 NCKAP1L ASAP2 PPL LOX TBC1D22A PNOC CCL24 LYZ SLA2 SGMS1 PDZRN3 OLFML3 FZD10 C16orf54 SERPING1 EGLN3 CD19 NBL1 SPON1 STK17B CDH11
Column: pcbi.1005840.s015.xlsx-NRAS_HRAS_dn-Mean_of_the_median_expression_levels_for_NRAS-_and_HRAS-mutated_samples_shown_in_the_parenthesis_respectively_was_computed

Genes (6): MAP2K4 TP53 CDH1 PIK3CA RPGR GATA3
Column: pcbi.1005840.s010.xlsx-BRCA-Driver_genes_associated_with_any_of_the_top_5_PCs_across_18_cancer_types_q_0_05_Wilcoxon_rank_sum_test
Caption: the full list of driver genes associated with methylation PCs can be found in **S1 Table**  Driver genes associated with any of the top five principal components across 18 cancer types (q<0.05; Wilcoxon rank-sum test).(XLSX)  Click here for additional data file

Genes (13): MGA MACF1 RNF43 APC BRAF BMPR2 UBQLN2 PATJ AKAP9 UBR4 CCDC88A ARAP3 BCORL1
Column: pcbi.1005840.s010.xlsx-COAD-Driver_genes_associated_with_any_of_the_top_5_PCs_across_18_cancer_types_q_0_05_Wilcoxon_rank_sum_test

Genes (6): TP53 ATRX PDGFRA SLC26A3 EGFR IDH1
Column: pcbi.1005840.s010.xlsx-GBM-Driver_genes_associated_with_any_of_the_top_5_PCs_across_18_cancer_types_q_0_05_Wilcoxon_rank_sum_test

Genes (5): TP53 EPHA2 HRAS NSD1 CASP8
Column: pcbi.1005840.s010.xlsx-HNSC-Driver_genes_associated_with_any_of_the_top_5_PCs_across_18_cancer_types_q_0_05_Wilcoxon_rank_sum_test

Genes (124): SLC12A7 OR5M3 OPLAH KCNJ10 POLM ADNP2 BCOR PAMR1 DNAH5 FLNB CDC14A CDK12 TMEM94 ABCC4 PLOD3 RAB14 CD4 MFRP PCGF3 PLAG1 PIK3CA INPPL1 CHLSN MBD6 KDM7A WDR59 SERPINB8 CTNNA1 CETN3 FILIP1L CEP162 B2M VPS13A AKNAD1 RGL2 KLF3 EIF4G3 TRUB1 ATP2A1 ABCA6 CPLANE1 EIF5B TRIP10 ZFHX3 FERMT2 ALDH2 POP1 PIGB CSF3R PLXNA2 EPHA2 TP53BP2 COL12A1 JARID2 LARP4B USP21 AGBL5 C6orf89 SPATA31G1 MUC6 ZC3H13 FHOD3 SETDB2 IRS4 CFAP65 BCL9L RABGAP1 HIVEP1 HIVEP3 WDR7 AXIN2 TP53 LRFN3 MACROH2A2 PTEN ELF3 SNAPC2 CCDC88A RB1CC1 BLTP3A ZFHX4 C1QTNF5 PGM5 ARID1A ATP6V1C2 ARID1B IGFBP7 PAX6 CIC NCAPH PHACTR2 SRCIN1 ALPK2 SNAPC1 CDH1 PHKB BCORL1 MYEOV FBXO21 ITPR2 FAM193A FRMD4A PSME4 SOHLH2 STAB1 GXYLT1 ZNF608 CASD1 SVIL XYLT2 ZBTB7C RNF43 RUSC2 GLI1 RALGAPB ZBTB20 TLE2 TBX4 BTBD7 GATA3 BMPR1B FBXW7 EBF3 IRS1
Column: pcbi.1005840.s010.xlsx-STAD-Driver_genes_associated_with_any_of_the_top_5_PCs_across_18_cancer_types_q_0_05_Wilcoxon_rank_sum_test

Genes (7): CTNNB1 PIK3R1 ARID5B TP53 MKI67 PTEN ARID1A
Column: pcbi.1005840.s010.xlsx-UCEC-Driver_genes_associated_with_any_of_the_top_5_PCs_across_18_cancer_types_q_0_05_Wilcoxon_rank_sum_test

Paper: PMC5709060
